Paper: PMC13562730
Source: Rummagene, which extracts columns of genes from supplementary tables. Genes are given as human symbols even where the study used another organism, and not in the table's order.

Column: 44401_2026_138_MOESM1_ESM.docx-10-Profile_label
Genes (7): C5 C7 C3 C6 C4A C2 C9

Column: 44401_2026_138_MOESM1_ESM.docx-10-Nearest_profile_label
Genes (5): C2 C5 C3 C7 C9
